Gene lists read by software from the paper's tables and supplementary files (Rummagene). Names were converted to human gene symbols, whatever the organism studied; row order is not kept.

Genes (5): GAPDH HGF CXCL8 RAB31 CCN2
Column: Data_Sheet_1.docx-3-Genes
Caption: Youbio, China. Primers used for qPCR and Oligos used for knockdown are included in **Supplementary Tables 1, 2**  Click here for additional data file

Paper: PMC7538782
